Paper: PMC11088104
Source: Rummagene, which extracts columns of genes from supplementary tables. Genes are given as human symbols even where the study used another organism, and not in the table's order.

Column: 12882_2024_3590_MOESM1_ESM.xlsx-Table_S1-Unnamed_1; 12882_2024_3590_MOESM1_ESM.xlsx-Table_S3-Unnamed_1; 12882_2024_3590_MOESM1_ESM.xlsx-Table_S6-Unnamed_1; 12882_2024_3590_MOESM1_ESM.xlsx-Table_S7-Supplementary_Table_S7_The_MR_effects_of_the_CKD_and_kidney_function_on_the_systemic_inflammatory_regulators
Genes (23): CCL2, CCL27, CCL5, CCL7, CSF1, CSF3, CXCL1, CXCL9, HGF, IL10, IL13, IL17A, IL18, IL2, IL4, IL5, IL6, IL7, IL9, KITLG, MIF, TNFSF10, VEGFA
